Paper: PMC5709294
Source: Rummagene, which extracts columns of genes from supplementary tables. Genes are given as human symbols even where the study used another organism, and not in the table's order.

Column: mmc2.xlsx-Realimentationown-Reg-Unnamed_5
Caption: Supplementary material
Genes (6): AGMO, CXCL3, F3, NR1D1, PHLDA1, VWF
